Paper: PMC11613716
Source: Rummagene, which extracts columns of genes from supplementary tables. Genes are given as human symbols even where the study used another organism, and not in the table's order.

Column: main.nxml-Table_1-Variant_s_Classification_Known_Before_ES_Yes_No_Presence_in_IMGD
Genes (13): PIGL, DST, UPF3B, DNAAF4, HEXA, SYCE1, ACAD8, BRIP1, CFTR, GBA1, HBB, GJB2, CRB1
